Gene lists read by software from the paper's tables and supplementary files (Rummagene). Names were converted to human gene symbols, whatever the organism studied; row order is not kept.

Genes (12): ACACA, ACACB, ACADL, ACLY, ACTB, CDH1, CPT1A, CPT2, FASN, SREBF1, SREBF2, VIM
Column: 42003_2023_4987_MOESM4_ESM.xlsx-Primer_list-Oligonucleotides_used_in_this_study
Caption: was extracted from cells and mammary glands using TRIzol reagent (Thermo Fisher Scientific, no. **1**)  Supplementary Data 1

Genes (7): ACACA, ACACB, ACADL, ACLY, CPT1A, CPT2, FASN
Column: 42003_2023_4987_MOESM5_ESM.xlsx-Fig_4-Unnamed_1
Caption: available in Supplementary Fig. 11. The numerical source data are provided in Supplementary Data **2**  Supplementary Data 2

Paper: PMC10238388
